Paper: PMC11736948
Gene lists read by software from the paper's tables and supplementary files (Rummagene). Names were converted to human gene symbols, whatever the organism studied; row order is not kept.

Column: 12911_2024_2821_MOESM1_ESM.docx-4-Index; 12911_2024_2821_MOESM2_ESM.docx-6-Index; 12911_2024_2821_MOESM4_ESM.docx-6-Index
Genes (6): C2 C3 C4A C5 C6 C7
